Paper: PMC11143599 (part 3 of 4)
Gene lists read by software from the paper's tables and supplementary files (Rummagene). Names were converted to human gene symbols, whatever the organism studied; row order is not kept.

Column: 13059_2024_3260_MOESM3_ESM.xlsx-cell_state_9-Gene
Genes (1254): HSP90B1, CCDC107, MRPL36, RAB10, PTPRCAP, FAIM, HSP90AA1, CLK3, LSM10, CUL1, BAD, PSMB1, FAM120A, STT3B, NCAPD3, COPZ1, HPS4, PDS5A, WDR83OS, NAA38, RPS18, CDK14, MT1X, NDUFAF8, UBXN1, WAPL, PNPLA2, DENR, BCL7A, GPR137, CDC5L, FABP5, RELB, TMEM126A, SMAD9, VPS36, ARRB2, TMEM258, KPNA3, SIVA1, CXCR4, EXOSC3, BCL2, RBM22, MT-ND6, LYSMD2, KPNA2, YEATS4, PAK2, ARL5A, SLTM, GPX1, ACTG1, ARMC10, FBRSL1, APEX1, PRRC2C, IMP3, PDIA6, MYC, SLC25A5, WDR33, SNX2, PRXL2A, INTS6, METAP2, SNF8, CENPF, NDUFC1, EEF1D, RPL37, NDUFB7, MRPS35, EEF1E1, THOC2, MCUB, NOL7, THOC6, EIF3J, STAG2, RANBP1, U2AF1, AGPAT5, NDUFAF3, RSRC2, UQCC3, LARS1, ECT2, CD96, RBPJ, DDX10, UBAP2L, RFC1, THOC7, YBX1, PLEKHO1, UQCRC2, SEC61B, PRKDC, H2AC11, MTLN, DNAJB6, BAZ1B, PCID2, ADRM1, RTF1, ID3, BAZ1A, SOCS1, GATAD1, EEF2, NAA15, HSPE1, CHD4, SMC1A, NDUFAB1, RNPS1, HELLS, NUDT16L1, WDR43, ZNF574, RPL15, MRPL14, H4C3, FNBP4, EIF2S2, MT-CO3, MT-ND1, NDUFS6, GLG1, UXS1, SUGT1, NFKBIA, IMPDH1, EIF2A, NEU1, TIFA, THRAP3, DYNLL1, ANKLE1, EMC6, PTPRR, ANP32A, NIPA2, CCDC12, JUN, YPEL5, SOX4, CLTC, URI1, LSM14A, EEF1A1, TAF11, PTGES3, HSPA4, SSBP1, PDCD11, PPP1R14B, STX5, ARF1, POLDIP3, SESN2, CNIH4, PDRG1, AP2S1, GALK1, KIAA0930, HSPA1B, PARP1, PIF1, NAE1, CDC123, FADS1, CSDE1, JARID2, CMAS, PPM1K, ARPC3, ZMYND8, UPF3B, BID, TBL1XR1, SRA1, CLEC14A, SNRPG, RPS14, UCHL3, AP3S1, BPTF, MRPS34, INKA1, PPIB, BCL6, PARL, TUBA4A, PDLIM7, RPS5, RHOBTB3, PNRC1, RHEB, PSMB3, PPM1G, TRIM24, NUP37, FMNL2, CLPTM1L, LDHA, GOLGB1, RUNX1, CD79B, ERGIC1, GALNT2, MRPL18, TRIM28, ANP32E, CPNE2, SELENOS, LRRC58, LEO1, TOMM40, HLA-B, EWSR1, SPC25, RND1, PRR11, ZNF267, UTP6, GOLGA7, PDIA4, EIF4G1, B2M, MRPL47, BBC3, HMMR, CENPW, HSPB1, BRD7, CSRP2, TEX264, KNL1, PTPRA, EIF5B, IL21R, TRIAP1, EIF1B, VRK1, VPREB1, ENDOG, MORF4L1, GLRX3, EIF2AK2, JMJD1C, CCT8, CYB561A3, IER5, JPT1, CD70, GNL3, COMMD6, DCAF15, ATG3, MRPL49, EIF4E, EIF3A, SF1, UBC, ERG, PNISR, PCNP, NOP10, POLH, FTH1, GTF2I, EIF2AK4, ROCK1, TIMMDC1, UBE2N, SRGN, LYPLA1, N4BP2L2, ATRNL1, BARD1, NDUFS7, FRMD4B, NRN1, SAMD1, NDUFA3, DUT, YIPF3, AMD1, NDUFB5, TAMALIN, PPP1R2, ZBTB10, ATIC, VASP, LAPTM5, FXYD5, H2BC12, TXNIP, NOP58, CCNG1, ARF4, ZBED3, H3C8, RPL3, RPS3A, RPS3, CCN2, XRCC6, TMEM165, PTTG1, DNAJC19, FSAF1, DLGAP5, EBAG9, PGP, SNRNP70, RHOB, TSFM, MAGOHB, AFG3L2, PRC1, CTSC, ZNF24, PPP1CC, UBE2T, ACBD6, PCNA, GPT2, ILK, GAR1, TNPO1, EVA1B, ADK, TXNL4A, ETFA, CHEK1, C1QBP, GNAQ, SERTAD1, CKS1B, TAF1D, TTC3, MED13L, RAB2A, PDCD7, PUM3, BUB1B, MYLIP, CD22, NOSIP, NUF2, AASDHPPT, MAD2L1, SMIM26, MCM6, IL4I1, CDKN2AIP, SLU7, PIM1, RPS27A, ENSA, ARID1B, NOTCH1, SELENOT, YIPF4, AKAP9, UCHL5, CD47, XBP1, TOMM20, NDUFV3, TSC22D4, ABRACL, ARMC1, PLK3, GNB2, PET100, PSMG2, SET, CKAP2L, PDCD6, PHACTR4, FDXR, CCNF, GPR108, CSE1L, ARPC4, SLC38A2, POU2F2, GADD45A, PIM3, YWHAB, RPL17, CSNK2A1, RPS9, CCNB1, MIS18BP1, VEGFB, CCND3, SLC7A5, RGS16, KIF20B, SEPTIN11, MRPS12, DDX39B, PTBP1, DIAPH1, ABHD15, PAICS, MYB, CDK2AP2, STUB1, EBF1, BNIP1, TMEM11, SUMO1, ZBED5, TOP2A, DBF4, TIMCC, UBA2, SMARCA4, PUS7, RTN4, KLHL23, NDUFS3, CGGBP1, PLK2, ZC3H8, RBM28, RPL36AL, CBFB, GSPT1, PTP4A2, SARAF, PTP4A1, PSMB7, DEPDC1B, TPR, MT2A, UQCRB, KDM5A, VPS35, HNRNPM, UBE2A, NDUFB9, IK, GMCL1, NARS1, PPP1R15A, ATP1B3, RPL23A, MBD2, TMED9, PQBP1, BRCA1, PRSS12, HNRNPC, SFXN4, MCRIP2, GRK6, SAP18, TMEM243, UXT, GTF3A, MSH6, PYURF, HENMT1, RB1CC1, STRBP, MATR3, SPN, LYN, FAM53C, GPAA1, MEF2C, RIF1, ACTB, ING3, CIRBP, PDIA3, MRFAP1, SYNE2, PRDX4, ABT1, TMEM60, CARS2, MED19, NHP2, CENPV, H3-3B, PSMD2, NUCLEOLIN, CCNA2, SNRPF, HJURP, CCT5, HMBS, METTL5, RBM38, RNMT, ADH5, SLC39A4, ADSS2, GALNT1, CD59, NR2F6, MRPS26, ZCRB1, PSMD1, KNOP1, TBC1D14, MIS18A, ZNF22, MT-ATP6, TARS3, JUP, ASPM, PRKRA, CYFIP1, ANP32B, MRPL16, RPL22L1, UBTF, MDFI, LARP1, MPZL1, IP6K2, UBAP2, PHF19, G3BP1, NOL11, ZYX, TSPAN14, SLC7A1, CISD3, TAPT1, MT-CYB, TRAM1, RPL11, LMO2, BAX, KIF2C, PSMC5, LIMS1, MALSU1, SSBP4, LSM6, APOBEC3H, CBX4, NOL8, RPS19, NUP107, HDAC1, SESN1, ADNP, SRSF11, RPL7L1, ODC1, ZFP36, MRPL51, TNRC6B, TOB1, PPAN, RPS2, CHD2, CCDC174, XAF1, TNFRSF10D, BRD2, DEAF1, MTREX, SRP72, TIMM13, SPART, DGKD, ATP5ME, UBE2K, TAF10, KCTD20, VDAC1, PSMD8, DERA, SQSTM1, EHMT2, SNRPD1, GGH, PDE7A, RSRP1, XRN2, CD40, IARS1, SIGMAR1, SMARCA5, DIPK1B, PPM1D, NUSAP1, GTPBP4, ALG5, SIPA1, IRF7, IRF2, MRPL13, EIF3H, RFC4, VIM, ICAM2, RWDD4, SOCS2, TNFRSF10B, GMNN, UBE2R2, PLXNB2, RABL6, MAP3K8, SDHD, SSBP2, PPIF, RPL37A, JAGN1, KLF10, ISOC2, RPL21, TOP2B, PSMD14, ZFP36L1, SNRNP25, ANKRD11, DEDD2, CCNI, BCL3, ANAPC5, YTHDF2, FTL, NDUFA5, HACD3, TRIM22, GTSE1, SDF2L1, PRPF38A, UBE3A, CHD7, HEXB, HMGN1, ARPC1A, TMBIM6, RYBP, MTDH, IQGAP1, NFKBID, CENPA, WNK1, U2SURP, RACK1, FERMT3, PXK, GPM6B, CDV3, CHRAC1, USP34, TAF7, EPM2AIP1, KREMEN2, ERICH1, MACF1, MT-ND3, DPF2, RPL13, CNBP, TMEM123, SNRPE, PTMA, CALM3, PLIN3, FOXM1, CENPK, GRSF1, TGS1, DCTN3, CDK6, MRPL12, EIF5, POLR2C, COA4, OSBPL8, CYFIP2, MT1G, XPOT, IKZF2, FNBP1, HNRNPA1, FUS, EIF1, GCC2, TTC9C, EPC1, NSD2, PITPNC1, ERGIC2, ARLN, XPO1, HLA-C, VAMP2, RNASEH2B, SMC5, NIPBL, IGFBP2, ZCCHC7, USP14, LEF1, DCAF13, RCN2, TMEM97, TMEM203, HLTF, RWDD1, HLA-DRA, MT-ND5, URM1, TTF2, HSPD1, VKORC1L1, PSMC6, CIAO2B, PDGFA, ACAA2, APPL1, IGFBP7, GRK2, ESF1, LRRFIP2, PYCR1, CD69, SERBP1, TNIP1, CLMB, LSM7, CLIC1, KDM6B, SRM, SCAF11, NT5DC2, RPL8, BUD31, NFYA, AARS1, IARS2, DARS1, RNF114, CBX3, WASF2, DYNC1H1, HAUS1, SCO2, CUL3, CLEC11A, UQCR10, RIOK3, RPS4X, SOD1, EBPL, FAM216A, NUDT22, PEF1, CMSS1, MSI2, IGF2BP2, EGFL7, WAC, MRPL54, C6orf62, MAPRE1, GNA15, CFL1, NUDCD2, CD74, SNRNP48, MCL1, HNRNPH3, BLOC1S2, PSME1, C15orf61, COPRS, COX5B, UBXN4, RPL10, NOP14, SUSD3, CANX, FXN, MRPL19, RUVBL2, NTHL1, RTF2, MAP1LC3B, LRRFIP1, CDCA8, LRRC59, EIF4EBP1, SLC4A7, CIAO2A, KPNB1, BLOC1S6, LENG1, EDF1, RPL7, NUDCD1, SLC38A1, DECR1, RSL1D1, PRPF40A, PHLPP1, ZBTB21, TMEM109, RPS29, CISD1, TARS1, N4BP3, TBC1D7, DDX21, HNRNPL, SYT1, HNRNPAB, IER3, DAD1, VPS26A, RPS26, N4BP2, RPL14, CKAP5, NCOR1, SNU13, SMC2, LTV1, LYAR, TNFSF9, ASCC3, DEPDC1, COX4I1, NFKB1, HEXIM1, STK17A, TM7SF3, SLBP, RNASET2, TCERG1, ZEB2, TMEM70, RPS21, KIF5B, NUDT3, SGO2, CUL5, MTRFR, IMMP1L, NINJ1, CCAR1, FBRS, GMPS, FYTTD1, EIF4H, PSAT1, YLPM1, CYC1, MAP2K3, DRG2, COPS9, NCAPH, FLT3, CHTOP, RBIS, RSRC1, EMP3, DDB2, NDUFA1, RPS7, CALU, CARHSP1, SPRYD7, ADAM10, PSMA5, LCP1, TK1, PPP2R5E, UGT3A2, MAP7D3, SAP30, IRAG2, PROM1, TWIST1, NEXN, GLRX5, UBASH3B, EIF3K, DAAM1, LAPTM4A, ATF3, RCSD1, CISD2, PPIG, POLR2J, ANKRD17, RPL24, NDUFC2, PBK, HDAC2, TIMM8B, CCT7, GOPC, CCDC25, CDC37, RPL32, TMEM160, ELF1, IRF1, BBX, BCAT1, PFDN5, VCP, MRPL20, PBX3, NFKB2, TNFAIP3, RAN, SSB, LIMD2, PDLIM1, ANTKMT, EEF1B2, KIF2A, RPL7A, RAD23B, PRELID1, CHMP2A, ICAM1, TCF25, IFITM2, CPSF2, WBP2, GTF2E2, PDCD5, COX14, NAA20, NRIP1, MTCH2, KIF11, MT-ND4L, POLR2I, DDX46, EIF4A2, TXN, SKP1, OPTN, CD83, SLIRP, H2AX, CUX1, MBNL1, SEPHS1, CCNL1, NACA, MKNK2, CHCHD2, ZNHIT1, HMGB2, SPTBN1, IDI1, DNAJB1, HLA-F, MDM2, XPC, BTBD6, JTB, TUBB2A, NTPCR, RPL12, MRPL3, SAPCD2, SBNO1, RRM1, RPS27L, ENY2, ZNF706, UBL4A, PAIP2, PPDPF, AEN, JUNB, MRTO4, FNTA, ATP2B1, DNAJA1, CCT6A, BORCS7, RBBP8, DDX18, INTS10, KIFC1, RPL9, TMEM106C, DHX36, TNF, JUND, KNSTRN, SYF2, EXOSC7, CCDC28B, REEP5, MT-CO2, CENPE, NME4, USP1, CAMTA1, RRM2, CLNS1A, ATP5F1B, PNN, MT-ND2, CELF2, PMAIP1, PRPF8, HLA-A, HNRNPDL, HDHD5, TSC22D3, SEPTIN7, VLDLR, MRPL10, ZNRF1, SUMO2, DCTPP1, SFT2D1, COX17, M6PR, TPX2, LGALS1, CNOT7, HNRNPH1, EZH2, RPUSD1, MTIF2, ZNF92, CDKN1A, PSMB4, TMX1, KCNK12, GSTP1, IFRD1, TMA16, BRI3BP, EMC2, HLA-E, MLF2, SYNCRIP, ARID5A, MRPL34, CDK1, DCUN1D5, ATP5MC3, SUPT16H, SEC63, NOP16, TNFSF4, KRIT1, BUB1, RPL18A, CYRIB, IRAK1, ECHS1, CFAP20, ATP5PO, MT-ATP8, POLR2G, PNO1, TFDP1, GMFG, CKLF, NR3C1, PLPBP, BCL11A, PABPN1, PA2G4, ATAD2, RHOG, CNPY2, SLC1A5, MYCBP2, EXOSC8, NDUFA8, EPRS1, MYL6, HIGD2A, IL2RG, SINHCAF, DYNC1LI1, VDAC2, MT-ND4, NEMF, DKC1, CHCHD10, S100A10, IFRD2, RPL19, UHRF1, TMPO, EDA2R, MESD, CDK4, MRPL57, E2F2, TAF15, HPF1, NDUFB11, CCDC85B, ME2, PSMG4, RBM42, GART, NASP, TMEM223, CCNY, DOK3, NARF, EMB, PPP1R12A, TYW3, RRP1B, AKAP1, UBE2C, RBM26, TXNRD1, ZNF511, ACTA2, RPL26L1, GCSH, SF3B6, VPS28, RASSF1, PSIP1, RPN2, ORAI2, MINDY2, PTK2B, PWP1, EIF1AX, FKBP2, CYLD, SPI1, APOBEC3G, HECTD1, TAOK3, PSMC3, CLK1, C1D, AKAP8L, ADSL, RPS6, PDCD10, MRPS23, CD320, RPL10A, DEK, ARHGAP11A, PTPRE, LBR, GAPDH, PTPN6, PSMG1, NFKBIZ, MRPS6, PRKAB1, SDCBP, PRKX, RPL13A, SMC3, PPP2R5C, GDF11, OAZ1, MAZ, CDKN2D, CCNB1IP1, HIKESHI, USP13, SLC7A6OS, SRPK2, ZNF32, CCDC88A, SDHB, HSD17B12, MVD, USP48, OSER1, RPS10, PPP4R2, CTBP2, MCM3, HNRNPR, ADISSP, DDX24, MTIF3, ARPP21, AURKA, XRCC5, KTN1, LMO4, SMARCC1, CTCF, STAG1, RPL29, PHPT1, TUG1, CFAP97, BTG2, HERPUD1, PAK1IP1, RPL18, PAX5, WDR3, GADD45B, TMEM248, SAT1, PHLDA3, ATP5PF, HMGB1, RAD50, KRAS, CNPY3, USE1, KIF23, UTP18, PSMD4, SPCS3, FKBP11, DALRD3, MXD3, ARL2, TCOF1, RPL23, KLF6, MED30, BZW1, TPT1, SLC25A33, ZMAT3, NICOL1, IRF2BP2, KIF14, COX6C, SERPINE1, SEH1L, PPHLN1, SQLE

Column: 13059_2024_3260_MOESM3_ESM.xlsx-cell_state_10-Gene
Genes (303): CDK4, MICOS13, POLR2I, PSMA7, H1-3, RNF114, CACNA2D4, KCNK12, TSC22D1, SQLE, SRGN, FASN, RCSD1, SHMT2, PHF19, CANX, C21orf58, ATP5ME, RPL10A, IGLL1, XPC, BBC3, C12orf57, RPS27, ARF1, COX17, RPS26, MT-ND3, HLA-B, HMGN2, RPL15, SLC1A5, TUBB4B, RRM2, UBE2D2, GGH, MT2A, RPS7, EEF1D, H3-3B, TPT1, UBL5, MTHFD2, TMEM258, SNRPD1, OST4, MT1X, TK1, FTL, GPT2, RPL9, CDK1, EPRS1, MRPL52, RPS9, ATP5MF, CCDC12, NICOL1, RPL41, PLK1, GADD45A, CDKN1A, ZMAT3, ATP5F1B, GTSE1, UBE2C, RPS20, DDIT3, SNRPF, MYC, CUTA, TMSB15A, SLC38A2, CDC42, CENPA, VAT1L, SMC2, TMSB10, RPL37A, SGO2, HLA-A, KIF23, PHGDH, METAP2, ACTR2, CD53, NDUFB5, NUCLEOLIN, UBE2S, DECR1, TMBIM6, EIF4EBP1, COX7C, CCDC85B, TUBA1C, DDX46, CCNG1, RPL7, CALM2, FDPS, MDM2, MT-ATP6, EIF3K, NXT1, EIF4B, FBXO5, TOMM40, HMGCS1, DLGAP5, RPL12, SAPCD2, PIMREG, DTYMK, PPP1CB, TOP2A, PCLAF, CREM, CD70, PTBP3, SEPTIN11, SLC25A1, KNL1, MRPL57, KPNA2, TXN, BAX, LGALS1, NCAPG, GDI2, JPT1, UBXN4, BIRC5, PRKAR1A, CLIC1, FDXR, ARL6IP1, ISOC2, SMC4, PGP, MT1G, KIF11, DBI, RPL38, C6orf62, DUT, CENPF, COPS9, RPS29, PCNP, RABAC1, PRKDC, EBP, RPL37, RNASEH2B, CCNA2, MT-ND6, ASPM, TMEM106C, ATP5MK, NUSAP1, YPEL3, UBE2D3, POLR2L, NTPCR, RPS28, DUSP1, ARL2, WASF2, FKBP2, MYL6, SYNE2, IMPDH1, NDUFB2, MXD3, RAB13, CENPE, CENPW, RPS6, CDCA3, SRSF2, RPL39, NDUFS3, PDLIM1, CLEC11A, H2AZ1, SLC3A2, NDUFA3, DBF4, DDX21, SDCBP, RPS21, HNRNPDL, PHLDA3, PNRC1, H4C3, RPL10, BUB3, NAA38, MT-ND1, NDC80, DDB2, SRM, PTPRCAP, ACTA2, NDUFA1, IMPDH2, PA2G4, B2M, ANP32E, OCIAD1, COX5B, HLA-C, MIF, ATP6V1G1, TUBA1B, TIMM8B, IDH2, NME4, PYCR1, PHPT1, CKS1B, AURKA, ACAT2, CCDC167, MOB1A, H2AX, PSMB8, PIF1, PRC1, PSAT1, MAP4K4, CD44, CCND3, EIF5B, VEGFB, MKI67, TPM4, LIMD2, UQCR10, SMS, ATP5PF, MGST3, TRIM22, ATP5MC3, PAIP2, RPL7A, CD320, PFN1, SNRPA, TRIR, HSP90B1, H1-5, AURKB, UBXN1, TCTN1, RPL13A, ATP5F1E, CIRBP, HJURP, POLR3K, CPSF6, TUBB, RPS27L, KIF14, TMEM160, VPS25, MCRIP2, MT1F, RPS10, TTF2, CRIP1, SARAF, CEP55, KIF20A, TMEM97, WEE1, SLC39A4, UQCRQ, SNU13, EEF1A1, LAPTM5, EIF4H, GALK1, CCNB1IP1, TMA7, CD63, GNG5, CKAP2, SDF2L1, RPL13, APOBEC3H, TPX2, CDCA8, LMO4, VKORC1, ITM2B, SLIRP, CENPM, EWSR1, PBK, ELOB, NDUFA12, IRAG2

Column: 13059_2024_3260_MOESM3_ESM.xlsx-cell_state_11-Gene
Genes (392): H4C3, GRN, CELF2, MAX, LGALS1, KNSTRN, CENPA, OST4, EIF1AX, MYL12A, CASP8AP2, AHSA1, SMARCC2, SDHB, LBR, RPS20, MT-CO3, SCO2, SHMT2, MYADM, HSPH1, EIF5B, CKS2, RPL31, NCBP2, RPL37, YWHAE, GPATCH4, MZT1, LRPPRC, RAB8A, DAD1, SPEN, GAR1, EXOSC8, KPNA2, RRP7A, GNB2, RPL13A, SOX4, ANXA2R, SCAMP2, WDR82, HNRNPA2B1, GSN, SIPA1, CNBP, PSAT1, VDAC3, SEPTIN9, PRPF8, CDC42, KAT6A, RAN, BCL11A, RPS28, H1-5, HMGB1, SLC25A1, MACF1, EPRS1, OSTC, MRPS23, H2AC20, NKTR, EIF1B, DDX24, ACAP1, NOC2L, RPL41, UQCRQ, PRRC2C, TPM4, CANX, CTDNEP1, ADAM10, COX4I1, SSB, SRSF1, ZFHX3, TKT, TUBB, RPS11, MRPL18, MCM5, RHOA, TPT1, RIF1, GINS2, RPL9, EBPL, NUSAP1, CCNB1, EIF4A1, MKI67, PSMA3, CALM3, MT1X, CHD1, FIS1, RBM5, HNRNPH3, CD59, ORAI2, SOD1, PDAP1, VAMP2, ITGAE, CD320, RPL37A, GAMT, KLHL23, HELLS, FASN, HSPE1, RRS1, YWHAB, MED4, UBE2I, ERH, DYNLL1, UBE2N, NPM1, VPS28, EIF4E, STMN1, CBX5, DDIT3, RCCD1, BIRC5, LDHA, BARD1, PDIA6, JPT1, HMGB2, ATAD2, RPL34, SRM, DOK3, TIMM8B, PDCD7, NME1, TOPBP1, PTTG1, CRTAP, CLTA, MT-CYB, C21orf58, H1-3, TMEM160, ERGIC3, ARF1, TUBA1C, MT-ND1, LIMD2, DNAJA1, TUBA1B, H1-2, DDX27, LEF1, RPL39, NUF2, NRIP1, GTF2A2, MT-ND2, IDI1, MAD2L1, ATP5ME, AKAP9, PSMA5, CKS1B, ORAI1, PRKDC, CBX3, CIAPIN1, APRT, VPS25, APLP2, RPL27A, SRSF3, CDK1, DDAH2, FANCI, HSPA8, MAPRE1, BUB3, WDR18, ATP6V1G1, MIF, VLDLR, BOD1L1, NFKBIA, H1-10, ZNF706, RPL7, TMEM147, COA4, EEF2, PCNP, ERG28, HMMR, RPL10A, VPS72, CELF1, RPL15, LARP1, SLC38A2, CDCA3, RPS16, IGF2BP2, MT-CO2, TIMM9, EIF1, TAF9, NDUFB2, PSMD8, EIF5, GALK1, AKR1B1, MT2A, UBE2T, CDK4, MYCBP2, RPL36, UBE2C, UBE2D3, CENPM, CALM2, MEAF6, VAMP8, CYBA, HMGN3, CALR, SELENOF, HNRNPUL1, SON, GNAI3, KLF6, ARID1A, NCF4, IQGAP1, CDKN3, HNRNPDL, U2AF1, EEF1A1, EIF5A, LAT2, PUM1, NUCB2, EIF4H, FABP5, PPIL4, H2AX, FUBP1, NEURL1B, RPS6, CYB5B, CENPF, NXT1, RNMT, PIF1, CCNB2, MT-ND4L, IDH2, MT-ND3, SNU13, CCN2, OAZ1, PRDX1, CHRAC1, ARL6IP1, CDC20, IRF1, RBM8A, TOP2A, NICOL1, BRK1, NSMCE1, CYRIB, MICOS13, RPS21, PAIP2, TTC9C, TROAP, BRIX1, ARPC3, ALDOA, TMEM258, UQCRC1, TMEM14C, MT-ND6, CORO1A, LAPTM5, POLR2J3, RSRP1, ZCCHC7, CISD1, PAX5, MT-ND5, TPR, KCTD5, TUBB4B, TXNL4A, CENPC, ELOVL5, WEE1, MYC, NCAPH, LSM4, CBX4, RPS27, SRSF9, TMEM230, RBM23, PSMA7, HNRNPH1, MT-CO1, HSP90AA1, SYNE2, SYNCRIP, HPRT1, SCAND1, YWHAG, ATP5F1E, PSMD3, MTHFD2, CDT1, PTMA, ACTG1, HNRNPR, POLR3K, WAC, MT-ATP6, CKAP5, HNRNPA3, JUND, ATP5F1C, DTYMK, IL7R, IER2, DDX17, ATP5MC3, MIDN, RANBP1, SUPT4H1, HNRNPD, DDX39A, SQLE, TRIR, CAPZA1, HMGB3, ACTB, NONO, RPS10, BANF1, MCM7, BTG1, TOP2B, METTL23, DECR1, VKORC1, PTK2B, MCM3, PTTG1IP, HNRNPA1, DDX21, UBE2S, FBXO5, LMO4, PRP4K, TNRC6B, PHIP, RHEB, PMAIP1, MRPL13, PITPNB, DYNC1H1, CDC37, ZFP36L1, PTGES3, MRPL57, SSR2, ISCA2, FARSA, ASPM, MT-ND4, PFKL, CCDC12, RPS26, KMT2E, EGFL7, ICAM2

Column: 13059_2024_3260_MOESM3_ESM.xlsx-Cell_fate_III_top_markers-50_common_elements_in_AZD1775_cell_state_9_and_heatmap_1_cluster
Genes (47): RPL23A, TAF7, RYBP, EIF4A2, TUG1, DNAJB1, ZFP36, HNRNPL, CLK1, MYLIP, ZNF267, NFKBIZ, MAP3K8, GADD45B, RPL18, DALRD3, DDX39B, CCNL1, MKNK2, PDGFA, SOCS1, TSC22D3, DEDD2, WBP2, TAF1D, RPL7, TUBB2A, HEXIM1, SDCBP, UQCRB, NFYA, INTS6, BCL6, RND1, PNRC1, EIF3H, C6orf62, TAMALIN, RHOB, SAT1, HSPA1B, HSPB1, NFKBID, OSER1, RPL9, SERPINE1, RPS27A

Column: 13059_2024_3260_MOESM3_ESM.xlsx-PDX_MLL7_24h_4h_AZD1775-Gene
Genes (210): NCKAP1L, CLEC2D, SCN3A, DDX17, CD22, SEPTIN9, RIPOR2, ACTG1, ATM, HSH2D, HLA-DPA1, JUND, SYF2, GLRX, NOP53, PRR13, GDI2, CCDC107, MZB1, ZCCHC7, CCS, MEF2A, LTB, HLA-DMB, TLE1, PHACTR1, PHF20L1, IQGAP2, CYFIP2, OSTF1, CLMB, LAPTM5, CXCR4, POU2F2, SIRAL2, CCDC50, CCNG2, SPIB, IKZF3, TNFRSF13C, KLHL24, STK17B, SCPEP1, MS4A1, SNX3, LIMD2, MBP, WASF1, PYCARD, HCST, MYCBP2, BCL7A, KLF13, ITGB7, EZR, IZUMO4, SELENOW, TERF2, PAN3, EBF1, HLA-E, HVCN1, DGKD, CFAP251, NIBAN3, MX1, PPP1R18, CCND3, TRABD, LIMK1, ITGA4, APBB1IP, PTEN, N4BP2L2, ITM2B, CDC40, VPREB3, HLA-DQB1, CD82, ATP6V1E1, SP110, SECISBP2L, HLA-DMA, FAM107B, KLF2, SH3BGRL3, UBE2H, LST1, ETS1, ATP2A3, NCF1, CYTH4, POLD4, YWHAZ, SHOC2, YPEL5, IQSEC1, TPT1, EMP3, TMEM131L, CD47, BANK1, VPREB1, GSTK1, KLRC2, MS4A7, BLK, RHBDF2, S1PR4, MAP1LC3B, SYTL1, EVL, SEPTIN6, CCDC69, GPR18, TPM4, STK38, PCDH9, RAC2, PTPRC, CLEC4A, UBC, UBXN1, SIT1, TRIM8, ARPP21, BCL3, CD74, CORO1A, ERP29, HCK, OSBPL8, CXXC5, BTK, TNFAIP8, ARHGAP25, LAMP5, HLA-DQA2, PTPRE, PPM1K, TYROBP, PLCG2, PRKD2, BRI3, TRIB2, ICOSLG, DDIT4, LY86, IRF2BP2, CD79A, MDM4, ETS2, NPY, TCL1A, LILRB1, HLA-DRA, IKZF1, ODF2L, RCSD1, GABARAP, GABARAPL2, PLD4, CD79B, PARP15, RSRP1, FCMR, ALOX5AP, BTG2, PNISR, PNRC1, LHPP, HMCES, STRBP, CD37, UCP2, ARPC5, FMNL3, MTPN, FCRLA, STRN4, TTC7A, CLK1, TCTN1, EFNB2, FSTL4, CDKN2D, TMSB4X, P4HA2, CD72, CD81, HLA-B, RAB4B, VPS4B, HLA-DPB1, YPEL3, HLA-DQA1, SMIM14, AFF3, CCNI, CD19, ARGLU1, SWAP70, ADD1, MYL12A, TRAF3IP3, CD52, ZNF296, SF1, IER2, HLA-DRB1

Column: 13059_2024_3260_MOESM3_ESM.xlsx-PDX_MLL7_day6AZD1775-Gene
Genes (272): UBC, CD46, SHOC2, CD79B, ZRANB2, GABARAPL2, KLHL24, B2M, HVCN1, APBB1IP, HCK, SYTL1, HLA-DPB1, P4HA2, IQGAP2, NUMA1, LAMP5, LBH, PLXNC1, CORO1A, PPM1K, EFNB2, YWHAZ, ZMYND8, SIT1, WASF1, CDK13, RBM39, BCL7A, ANKRD11, SLAMF1, MDM4, BCL11A, CYBB, CCNG2, TPM4, NIN, PTMA, IKZF1, GPR174, HLA-DQB1, POU2F2, PAN3, ACAP1, ZNF296, CFAP251, SYVN1, CYTH1, TTC7A, ADAM19, LTB, ZCCHC7, CD82, PYCARD, STRBP, CD74, HLA-E, RSRP1, ARHGAP25, TNRC6B, SMIM14, SPIB, PLD4, IQSEC1, TGFBR2, SH3BGRL3, IRF2BP2, PCDH9, DDX17, CLEC4A, GTF2I, HLA-DRB5, CDKN2D, ZMIZ1, TTC24, MS4A7, MTPN, HLA-DRA, CD37, RASSF2, DGKD, FCRLA, PPP1R18, ITM2B, NOP53, STK4, LCN6, ATP5F1E, JUND, ALOX5AP, RCSD1, MYL12B, PIK3AP1, BTG2, MBP, PTPRE, KLF2, MYCBP2, TRAF3IP3, TRIB2, FSTL4, TAF7, PLEKHO1, STK17B, CD53, RB1, OSTF1, CD81, HCLS1, BAZ2B, WASF2, LHPP, FMNL1, CDC40, NPY, STX7, MEF2A, UHRF1, SRSF5, AEBP1, RNASEK, MS4A1, CBFA2T3, CYBA, ARPC1B, JAK1, EVI2B, BLK, HLA-DMA, RIPOR2, TCL1A, SESN3, C1orf162, PTEN, EMP3, TRIP12, CD72, ARPP21, SYF2, FMNL3, TLN1, ARID4B, IL3RA, ICOSLG, HCST, PDLIM2, NFIL3, CD52, ATP6V0E1, NCF1, S1PR4, VPS13C, TMSB4X, LCP1, RAC2, PHACTR1, JMJD1C, SEPTIN9, SOX4, SEPTIN6, ATF7IP, BTG1, ITGA4, ZFP36L2, PNISR, HLA-DMB, SKIL, MX1, TES, CDH11, ATP2A3, TNFRSF13C, TRIM8, CCDC107, VAMP2, UPF2, ARGLU1, PTPRC, PRKCB, SELENOW, MSI2, DBI, ATM, TOP1, KLRK1, HLA-DQA1, CDK6, LAT2, IKZF3, VPREB3, CIITA, NSD1, CSK, HSH2D, TMSB10, LY86, FOXO1, ATP6V1G1, LRRFIP1, EBF1, GABARAP, SF1, MEF2C, PDLIM1, PAX5, SOCS2, MBNL1, AFF3, CYTH4, SIRAL2, ERP29, YPEL3, POLD4, PTCRA, ZEB2, ZNF292, HLA-DPA1, HS6ST1, NIBAN3, SPI1, MZB1, SCAF11, KLF13, MED13L, ARPC3, CCDC69, TERF2, NFKBIA, MAP1LC3B, RBM5, CHI3L2, FOXP1, PNRC1, SP110, ACTR2, GPR18, CD22, BLNK, CAMK2D, MPZL1, YPEL5, KDM5B, LAPTM5, ETS1, MLXIP, TLR10, CXXC5, EVL, FOS, ARPC5, CD164, MYL12A, EIF4G2, CD79A, SETX, VPREB1, N4BP2L2, PTP4A2, ETS2, CLEC2D, BANK1, IER2, IRF9, BRI3, FAM107B, ARID1B, MILR1, CLIP2, TRABD, SCN3A, LST1, HLA-DRB1
